Paper: PMC7666585
Source: Rummagene, which extracts columns of genes from supplementary tables. Genes are given as human symbols even where the study used another organism, and not in the table's order.

Column: 10585_2020_10058_MOESM2_ESM.xlsx-ST1_All_Proteins_1173-Gene_names
Caption: Supplemental Table 1 List of all identified proteins (1,173) by mass spectrometry with at least two unique peptides in total. Supplemental Table 2 List of proteins which were detected exclusively in one of the three recurrent metastases. In our analysis 39, 93, and 19 proteins were detected exclusively in one of the three colorectal cancer liver metastases M1 to M3, respectively. Supplemental Table 3 List of enriched 'UniProt tissue' keywords among the proteins that were up- or downregulated between the first metastasis (M1) and the surrounding healthy liver tissue adjacent to M1 as identified by the DAVID enrichment analysis with the functional annotation chart tool. Supplemental Table 4 List of all 481 differentially expressed proteins in the three colorectal cancer liver metastases. Supplemental Table 5 List of relevant enriched keywords in the 481 proteins which were differentially expressed among the three recurrent metastases identified by the DAVID enrichment analysis with the Functional Annotation Clustering tool. Supplemental Table 6 List of 81 differentially regulated proteins, classified as ECM associated proteins according to manual literature research. ‘OmixLitMiner’ was used to retrieve all PubMed listed publications that connect a protein to the keyword ‘extracellular matrix’ in title or abstract. The source publications used for the ECM association are shown. Supplemental Table 7 List of differentially regulated ECM proteins, previously described as prognostic marker in CRC (32 proteins), according to manual literature research. OmixLitMiner was used to retrieve all PubMed listed publications that connect a protein to the keyword ‘colorectal carcinoma’ in title or abstract. The source publications used for the colorectal cancer association are shown. (XLSX 1193 kb)
Genes (1090): GNAS RPS4X SCFD1 ATIC PHB1 CALR FBLN1 UGT1A1 ITPA EFEMP1 HBB OPA1 CKAP4 LDHA ITIH4 MYO3A DNM1L EPCAM HSP90AB1 GAPDH PRDX6 ANXA11 CRAT PCBP1 DYNC1H1 MPO MGST3 SLC25A10 SORBS2 TNC ATP5MF DHCR7 NNMT RUVBL1 ERAP1 RPL12 ITIH2 CRYZ DPP3 EPHX2 COPE EIF3B RPS12 BLVRB STAT3 RPS25 RPN1 GFM1 MRPL39 DMGDH AADAC LRRC47 ALDOA HARS1 LXN PDLIM1 PSMC5 HMGCS2 COL14A1 TFRC XRCC6 FABP1 CLU EFTUD2 CANX TUFM DDOST SERPINF1 ALDH6A1 PRKDC ATP5MG LAMA5 PDIA6 NDUFS2 PKP3 PSMA5 MTCH2 RPL18A MYBBP1A DNM2 FN1 PSMA6 CCT7 WARS1 ECH1 CYP3A4 HNRNPA3 SNX9 SNRPD2 CTNNA1 PDIA4 AOC3 HACL2 PTGES3 TST HSD17B2 RRBP1 MACROH2A2 RAB14 GPX1 SLC27A2 HSPB1 GLDC EMILIN1 EIF3L ILF3 TIMM50 ACSS2 GFPT1 MYO1C BANF1 APOB PRDX2 NIBAN2 ACSL1 ELN ATP6V1H CYC1 RPS7 IDH3A TMEM205 POLR2A DCXR COPG2 LTA4H HSD17B6 ASL HSPD1 F13A1 KRT19 ARPC2 ADH1C CYB5A HIBCH RPLP2 NDUFB4 DARS1 CAPN2 GLYAT EIF3D HRG HNMT USP5 TIMM44 ACAA2 SELENBP1 IMMT APEH SLC12A2 NADK2 DNPH1 ACADSB AGR2 CYB5R3 FTL RTRAF API5 ALDH1B1 PLIN3 ECHDC1 SERPINB9 NDUFS3 AKR1D1 DHX15 GPT PCYT2 CFL2 RPS10 RPS5 UGT2A1 SUCLA2 ADRM1 VCAN RPL30 YWHAB DEK AASS AK1 ANXA6 TMPO UQCR10 AP2A1 SRPRB PRXL2A CTNNB1 TF DPM1 ANXA3 IDH3G IVD CFL1 ALDH9A1 MCCC2 TPP2 NONO MATR3 NCKAP1 ATL3 NDUFS8 S100A10 PSMB3 STT3A PYCARD EPRS1 AP3B1 PSMD5 ALDOB COTL1 CSTB SF3A1 ALDH8A1 NAMPT UGGT1 PGD FARSB CALD1 NDUFA13 TRAM1 NSDHL SARDH ARHGAP1 SAMM50 RPL9 CYP1A2 FKBP9 RPS11 PRDX5 HSDL2 MAOB PLS3 AIMP2 DDX18 DAD1 UQCRC1 LGALS1 CBR1 MYH10 SERPINH1 PGAM1 IARS1 CCT2 SSR1 HGD ACSM5 SYNCRIP MGST1 CORO1C YWHAE RSU1 PCBP2 ATP5PB PTPA PCK1 HAAO PPIB DDX21 CPNE3 PON1 RPS3 AGL GSDMD ANXA4 PARK7 GLUL PXDN SLC25A5 ACO2 HSD17B10 PNP LAMB2 SH3BGRL3 LGALS4 RALY VARS1 FGG WDR1 NDUFA5 A2M KRT20 HNRNPR CKMT1A MYLK ELAVL1 HDGF GCN1 CAB39 SUCLG2 SQOR COL6A3 VAV2 STOM PDHB COPB1 DPYS APOH PRKAR2A EIF6 APMAP DHRS1 SERPINA1 HEBP1 PA2G4 TM9SF2 DHCR24 SUCLG1 TNXB MMUT COPB2 DCTN1 CS DSTN PGM2 ITGB2 SLC27A5 A1CF DCN AGPS MISP PSMA4 CAPZA2 NAGK TOMM22 SERPINB6 H6PD PTPN6 HNRNPH1 SNRPA1 ACAT1 COXFA4L3 MYH11 TAGLN2 CSE1L FGB GOT2 RNF213 DLST UQCRC2 F11R MVP RMDN3 DLAT PYGB CCT6A ACSM3 ACOX2 PARVA VIM NIPSNAP1 AKR1A1 ASS1 EIF3A COL4A2 NSF TMEM43 HBA1 RPL15 TRIM25 KYNU HNRNPK SPR PTGR1 PSMD7 AP3D1 SHMT1 APRT CSRP1 HSPE1 PSMF1 FBL LRP1 HPX PSMD12 PDCD6 AK2 NID2 MYO1B ACTR2 TNPO3 ALDH4A1 HDLBP ITGB1 ALDH1A1 HPD HSPA5 HNF4A MACROH2A1 PTGIS PLIN2 DNPEP DDX17 LCP1 PEBP1 ILF2 HAO1 HSP90AA1 ALDH5A1 SFXN1 DES SSRP1 HSD17B12 FBN1 SNTB1 IARS2 RPL11 CPSF7 RPS23 BAAT GNB1 SCCPDH NSUN2 FARSA SSBP1 AARS1 ESYT2 UBA1 HOGA1 LGALS3BP FBLN2 MSN PPP1R7 ARG1 DKC1 GART RNPEP AIFM1 THY1 SSR4 ACSM2A SND1 GSN C3 PGRMC1 HSPG2 IDH2 TPI1 PKLR BKGD OLFML3 PAICS TRAP1 PSMD2 RTCA GALE SNRNP70 SLC2A1 CD81 ATP6V1A ECPAS RPL4 CAPG HNRNPF SLC25A3 MPDU1 HADHB CLIC1 HIBADH PREP FABP5 GRHPR PUF60 APOA2 SLC4A1 C4BPA TM9SF4 RPL6 MTARC2 ARPC4 RPN2 FABP3 DGAT1 RPS9 CPNE1 TUBB RPSA DCTN2 AGT ARPC5 PPA1 LUM CMPK1 CAT SMC1A FMO3 UBA2 COMTD1 UGT2B4 NUTF2 TNS3 UBXN4 PSMD8 FLII HLA-DRB1 GC TKFC FIS1 RSL1D1 AK4 AOX1 GAMT PBLD KCTD12 HBD CES1 DDAH2 ACTR1A ACAD11 ABAT H3-3A RPL24 EIF4G2 CA2 FERMT2 HSPA9 NUP93 EPPK1 PHGDH ANXA5 FLAD1 EIF3M LDHD ANXA1 EPHX1 PSPC1 SPTBN1 FMOD GANAB CRYL1 CAPZA1 STING1 SULT2A1 BCKDHB XPO1 ECHS1 RCN2 PHB2 TAGLN DARS2 PICALM LARS1 KRT18 LRPPRC PSMC4 PC ATP5ME SUB1 COXFA4 TAP1 FASN HK1 VCL CPT1A UFL1 SURF4 ATP5F1C LAP3 GPD2 COX7A2 NNT RPL27 HNRNPA2B1 CYP2C8 PSAT1 GORASP2 STOML2 PSAP NDUFS1 PRELP TLN1 HNRNPA0 MAOA FERMT1 RAB10 GDI2 PDXK AK3 LAMC1 PLS1 FH UGT1A6 CFB ME2 TMED7 MDH2 CAND1 HADHA MYL9 SLC25A1 USP7 POSTN NDUFV2 PFN1 MRPS34 CCAR2 HNRNPM ATP6V1B2 CTH LGALS3 OGDH PSME2 ACAT2 KHSRP CDS2 KRT8 OGN ACTN1 LMAN1 RACK1 FERMT3 AP1B1 PRDX3 FLOT2 PFKP CYP2E1 DIAPH1 SEC31A HS1BP3 EXOC4 NOP56 RPL23 ETFDH RPS8 MDH1 ISOC2 UGT2B7 DIAPH2 CTNND1 RPL23A AMACR HYOU1 PON3 PSMD13 LONP1 DSG2 PRRC1 NAP1L1 LMNA TXNDC5 G6PD CPS1 AKR1C4 MCCC1 RPRD1B SCARB2 PABPC1 OLFM4 NARS1 YARS1 UGP2 TRIM28 BLVRA GSR PSMC3 COL12A1 ITGB4 RPL18 CDH1 NCEH1 MTHFD1 NDUFA11 RPS13 VIL1 MTDH SF3B1 TPP1 EIF3E SF3A3 ACOX1 VPS35 BDH1 VAPB NDUFS7 SORBS1 CYBB NPEPPS CYB5B PTGES2 FMO5 KHK PSMD1 IDH1 LMNB1 RPS2 ANXA7 RHOT2 P4HA1 SERPINB1 HSPA8 ICAM1 IGF2BP2 DDX42 LTBP1 ACSS3 SLC25A6 PCCB OTUB1 ACSL5 SOD2 PRPF8 ECI2 TXNL1 CAPZB ETF1 SACM1L MAT1A CNP COPA PKM ACTR3 RBM39 RNH1 VASP GNMT PGM1 CCT4 EHHADH CFH PDIA5 DSP RDH16 PSMD11 SMS FBP1 CAP1 COMT TCP1 ATP5F1B EIF4G1 AHNAK TTC38 NSFL1C PAH PCYOX1 SSB EIF2S1 CMAS H4C1 NOP58 CKB SDC1 SPTAN1 SLC25A11 GPI NDRG2 PSMD3 TKT DPT PRDX1 VDAC2 PARP1 AEBP1 YWHAH TALDO1 CNDP2 LMAN2 GOLIM4 PRKCSH CKMT2 APEX1 ERO1A PSMC6 DECR1 GSTO1 PSMA2 PRDX4 CTSB EPB41L2 DDRGK1 DDX1 MYH9 USO1 PPIA VAT1 ERP29 STAT1 CYRIB LAMA2 PRPF19 CPT2 HNRNPUL2 TARS1 ACLY SLCO1B1 BHMT TOMM70 XRCC5 SON ENO1 CD14 RPS15A ACTN4 APOA1 ALPK3 YWHAQ TNS1 LAMB1 POR TARDBP KPNB1 GDI1 RPL7 AKR7A3 PDIA3 NANS GMPPA DNAJB1 ETFB DPYSL3 DDB1 OCIAD1 ESD CEL DHRS7 NDUFA10 HSD17B11 TGFBI SERPINA3 STX7 RPL27A COASY TUBA4A ATP1B3 PON2 ADD1 ADH5 ENTPD5 PTPMT1 HSD17B4 IQGAP2 HEXB IPO5 EEF1D SUGT1 SLC25A20 CLIC2 GMPS ACO1 PDHA1 GPX2 GSTP1 MRPL23 AMBP LEMD2 AFG3L2 MRPL4 ABHD10 DPYSL2 RTN4 RPS19 TYMP SEC24A HSPH1 SLC2A2 ACADM TGM2 PSMC2 SEPTIN7 CYP27A1 C9 F2 ACACB AHCY AGXT ATP1A1 DNAJA2 PXMP2 QDPR MGMT ASPN ACAA1 CYP2C9 SNU13 PSMC1 CBX3 VDAC3 OTC RARS1 ITIH1 KARS1 NPLOC4 SHMT2 NDUFA9 SF3B3 FSCN1 HNRNPL IDE ECHDC2 SFXN3 RPS3A PLG THBS1 CP HMGCL DPP4 MAPRE1 INHBE ARPC1B ATP5PO ALB SUN2 SLC25A4 ABCD3 VCP RPS16 TPR HSD11B1 HUWE1 UBE2L3 MYL6 CTSD ACADS AGRN GALM ALDH2 P4HB CORO1B NCBP1 H1-5 SLC26A2 EEF2 ADK COPG1 ETFA LIMS1 SNX3 MYO1D AP2A2 MUC13 FGA TWF2 SFPQ LAMA4 RPL7A COL1A2 ANKFY1 HSP90B1 CCT3 XDH ACY1 SEC14L2 RIDA VPS53 GSTK1 HACD3 HADH SEPTIN9 MPST PLD3 MYOF SNX6 ARCN1 COL6A1 CORO1A EEF1G RPS17 THBS2 COL18A1 VDAC1 ESYT1 RPL38 IPO9 LDHB LETM1 PGLS NUMA1 XPNPEP1 VTN U2AF2 IMPDH2 SNRNP200 SAMHD1 UGDH GNAI3 LMNB2 TMT1A COL6A2 CCT8 PTBP1 ACSM2B FTCD ALDH1L1 GOT1 HM13 CDH17 YWHAG LPCAT3 NAPRT CCT5 SLC25A13 IQGAP1 MTTP GALK1 ADD3 QPRT DHX9 FAH EEF1B2 FLNB HNRNPU CAPN1 CES2 PFKL ALDH7A1 HSPA4 KRT7 RTCB GSS NDUFA2 SUPT16H TINAGL1 CAD CLTC MLEC PEPD RAB7A TOMM40 UGT1A4 FLNA NUDT21 GLOD4 H1-2 JUP NUP160 C1QBP AP2B1 PRMT1 NDUFV1 AHSG SDHA SORD GGH RCC2 ARHGDIA NME3 PYGL ADH4 DLD LTF DDX5 ECHDC3 GCLC ATP5PD EPB41L1 LBR PSME1 ALDH3A2 ATP5F1A APOE PDCD6IP ADH1B ACSS1 PDLIM7 NUCLEOLIN ADH6 MYH14 RPL22 PECR HDAC6 YWHAZ EIF4A3 STIM1 ITGA6 ALDH18A1 NAXE EML4 ERP44 GATM PGK1 GET3 PLEC NID1 HSD17B13 LRRC59 RPLP1 CMBL GPD1 ACADVL SCP2 SLC1A5 PCK2 PALLD PIGS PCCA PSMB2 SLC25A24 LSP1 GGT5 CYP4A11 NES MOGS BGN

Column: 10585_2020_10058_MOESM2_ESM.xlsx-ST2_Excl_in_Mets_39_93_19-Unnamed_2
Genes (34): ALPK3 LAP3 TAP1 FERMT3 SUN2 LXN STING1 COPE SF3A3 LSP1 SNX6 TMEM43 ICAM1 RTCA TWF2 CFB GLOD4 SERPINB9 ATP6V1A PTPA IDH3G AP2A2 GLUL RTRAF CBX3 CAB39 STAT1 BLVRA GNAI3 PSMC1 SNX9 SNRPA1 FSCN1 RBM39

Column: 10585_2020_10058_MOESM2_ESM.xlsx-ST2_Excl_in_Mets_39_93_19-Unnamed_6
Genes (90): SLC25A20 MRPL4 DMGDH TTC38 CMBL ANKFY1 SLC2A2 ACAT2 ACAD11 DHCR24 OLFML3 PECR NUP160 NIPSNAP1 DHRS1 GFPT1 UGT2B4 CPT1A HEBP1 CFL2 TNXB GLDC TNS1 PAH ACSM2A PKLR HPD PBLD GFM1 ACSM3 MMUT SUPT16H CP INHBE PCK1 GPT GPD1 CRAT LRP1 SARDH PSMD12 SLCO1B1 CES2 SEC14L2 HGD GLYAT MGMT CYP2C8 XDH LMAN1 HOGA1 AASS DDX42 ISOC2 UGT1A1 BAAT SDC1 PON3 CTH DHCR7 EPB41L1 TMEM205 UGT1A4 ATP1B3 AKR7A3 PRDX4 ECPAS HACL2 COASY DES PSAT1 SORBS2 KYNU CRYL1 HSD17B6 A1CF MTARC2 PCCA DDRGK1 ACSS3 ECHDC3 DPYS NPLOC4 AADAC AMBP STOM GAMT PXMP2 AKR1D1 KHK

Column: 10585_2020_10058_MOESM2_ESM.xlsx-ST2_Excl_in_Mets_39_93_19-Unnamed_10
Genes (19): TXNL1 EFEMP1 GMPS SLC2A1 AGPS ERO1A TINAGL1 AIMP2 ITGB4 DDX18 DGAT1 NES THBS2 NDUFA10 PXDN EIF3E FMOD FKBP9 CEL

Column: 10585_2020_10058_MOESM2_ESM.xlsx-ST4_Regulated_in_Met_1-3_481-Gene_names
Genes (456): ATP1B3 SLCO1B1 DHRS1 ITGA6 USP7 ACY1 HNRNPH1 ACSM2B SDC1 TAGLN2 FBP1 ACAT2 LUM GCLC SRPRB LETM1 ENTPD5 MAOB CSTB ATP6V1B2 STOM CMBL ACAT1 TMT1A FTCD TMEM205 F13A1 ALDH2 ACSM2A MTHFD1 TAGLN ATP6V1H CYP1A2 CTH CLIC1 PSMA5 H1-2 EPPK1 SURF4 ALB DAD1 HPX HSPG2 MYO3A RNPEP PC SF3A1 GLOD4 FH DDX18 AHSG COMT ACAA1 ERO1A SORD SERPINB6 LAP3 LXN VTN CES2 TNS3 GDI1 CAD PDIA4 PCCA AOC3 SCCPDH CAPZA1 HSPB1 MYH11 HADHB UGT1A6 SLC27A5 LAMB1 FMO3 AKR1C4 HSD17B6 WARS1 FMOD ECHDC2 TYMP TNC CA2 EFTUD2 PGM1 SERPINF1 PDLIM1 RPS15A NID2 SARDH LAMA5 EPHX1 HOGA1 AHNAK CYP4A11 TXNL1 DES VCAN GLDC PTGIS SORBS1 KCTD12 AHCY PKLR FABP3 AK4 IQGAP2 MACROH2A2 SLC1A5 CYP2C9 TWF2 CORO1B CRAT SLC26A2 PLS1 EMILIN1 TRIM28 UBA2 CDH17 CYP27A1 SNTB1 EHHADH LMAN1 DPP4 BLVRB GSN MUC13 LRP1 PTGR1 ACOX2 CAT CFL2 XDH POSTN COPE LSP1 NIPSNAP1 ABAT UGP2 NAP1L1 DCN GATM NANS PCK1 CLU SERPINA3 SUN2 ACSL1 PPIA HK1 FN1 SERPINH1 HADH YWHAE PKP3 FBLN1 ICAM1 GSTP1 TGFBI ITPA PHGDH PSMA4 TMPO GOT2 CYP2C8 ADD1 S100A10 EIF6 ALDH6A1 DCTN2 GLUL SLC2A2 PSME1 ITIH1 KYNU CEL DDAH2 DPYS RIDA PAH APOE HIBCH TMED7 CYRIB CYBB HRG GRHPR COTL1 ECI2 BCKDHB UGDH BLVRA NUDT21 PRRC1 DCXR ALDH18A1 IVD COL4A2 TNXB SNRPA1 VAT1 PSME2 DMGDH MPO CYP2E1 MAT1A NNT SH3BGRL3 AASS DPT GPX2 FBN1 RPS19 PDXK CYB5A SHMT1 LDHA NUCLEOLIN TINAGL1 FBLN2 AKR7A3 OGN DHCR7 VIM OTUB1 ALDH1B1 ECHDC3 PSMD2 STX7 AGL APOA1 PSMF1 THBS1 CORO1A VAPB HSD17B11 CTNND1 H1-5 KRT19 PPA1 PYCARD SFXN3 EIF3E ALDH1A1 NDUFA10 LTA4H PGD COL18A1 PPP1R7 ALDH9A1 GALE FABP1 UGT1A1 CFB PKM STAT1 SORBS2 MGST1 ACAA2 UGT2B4 HLA-DRB1 DKC1 AKR1A1 AGPS APMAP AP2B1 LAMA4 DECR1 AGR2 ANXA5 EPHX2 NONO DHCR24 PALLD ADH6 HPD C1QBP PON3 STAT3 COXFA4L3 ADH1C PRKAR2A DSP CBR1 NUP160 YWHAZ ACSM3 TMEM43 ACAD11 TKFC ALDH7A1 HNF4A ITGB2 OLFML3 APOA2 NAGK SFXN1 GMPS SERPINB1 PGLS AOX1 ITIH4 CAPG CD14 IDH3G EIF4A3 AEBP1 AMACR QDPR ATP1A1 NDRG2 ALDOB FKBP9 MYL6 ACO1 ADRM1 GPT SLC25A20 CKMT2 GOLIM4 SEC24A PSMD12 LCP1 ALDH1L1 ADH1B TST ABCD3 PSAT1 GAMT KHK LGALS1 BDH1 CPT1A NAXE EFEMP1 GOT1 RPLP1 CKB EPB41L1 ASL ASS1 FASN DPYSL3 LAMB2 THY1 ACADM CYP3A4 SULT2A1 HMGCS2 GSTO1 ANXA1 PGM2 CALR ATP6V1A AADAC PON1 HAO1 EPCAM SNRNP70 BAAT MTARC2 ACADS RDH16 PTPA RSU1 INHBE NDUFS8 FERMT3 ALDH5A1 AGXT C9 CKMT1A USP5 PECR TUFM ETFDH PEBP1 UGT1A4 GET3 GLYAT HSD17B13 DPYSL2 ALDH8A1 ACSM5 SLC2A1 GPD1 JUP ECHS1 ACSS3 OLFM4 CES1 YWHAG ARHGDIA PYGL HSD11B1 CNP PRKCSH HGD NID1 CRYL1 AGRN SERPINB9 YWHAQ PLD3 MYOF CRYZ LTBP1 SEC14L2 HAAO PCK2 LAMC1 ELN UGT2B7 SHMT2 CPS1 ARG1 DCTN1 ALDH4A1 OTC SAMHD1 GNB1 GFPT1 ETFB FMO5 G6PD THBS2 FAH CAP1 AKR1D1 HMGCL MAOA ACTR1A TFRC DLST FERMT1 SLC25A6 IDH1 SLC27A2 LTF ISOC2 ITGB4 ADH4 APOH DDX42 APEX1 PXMP2 CD81 ACADSB CP MMUT COL12A1 MYLK RTCA ALDH3A2 MTTP NES

Column: 10585_2020_10058_MOESM2_ESM.xlsx-ST_6_ECM_associated_proteins-Gene_name
Genes (80): S100A10 HSPB1 LAMB2 FBLN1 SERPINF1 TNXB PPIA TMPO EPCAM TGFBI CD81 MYOF NONO CD14 ITIH1 COL18A1 THY1 TINAGL1 THBS1 DSP FN1 TAGLN PGD MPO HSPG2 HRG VTN THBS2 ANXA1 LAMA5 CDH17 AEBP1 VCAN COL4A2 SDC1 SLC1A5 EMILIN1 ITGB4 SERPINH1 LTBP1 LAMB1 NID1 LAMA4 DPT CLU EFEMP1 ADD1 DES FBN1 CAPZA1 STAT3 ITGA6 OGN ELN NID2 JUP PALLD SORBS2 LGALS1 APOA1 AGRN AGR2 COMT AHNAK LAMC1 EPPK1 DPP4 ITGB2 COL12A1 FMOD AHSG NES TNC F13A1 DCN UGDH FBLN2 PXMP2 POSTN LRP1

Column: 10585_2020_10058_MOESM2_ESM.xlsx-ST7_CRC_Prognosis_ECM_Proteins-Gene_name
Genes (33): ITGB2 TAGLN CDH17 TNC TGFBI VTN AGR2 S100A10 POSTN HSPB1 EPCAM AEBP1 AHSG LRP1 THBS2 CLU DPP4 SERPINH1 SLC1A5 JUP LAMB1 F13A1 ITGB4 LAMA5 LGALS1 FN1 NID1 HRG THBS1 VCAN DCN CD14 APOA1
